Paper: PMC9062975
Source: Rummagene, which extracts columns of genes from supplementary tables. Genes are given as human symbols even where the study used another organism, and not in the table's order.

Column: Data_Sheet_1.DOCX-0-Protein_Gene
Caption: classification algorithms, Logistic Regression, Support Vector Machine, and Random Forest, as the base classifiers (**Supplementary Figure 1**)  Click here for additional data file
Genes (6): CPB2, CETP, C1R, PLXDC2, PROCR, BCHE
